Paper: PMC3314786
Gene lists read by software from the paper's tables and supplementary files (Rummagene). Names were converted to human gene symbols, whatever the organism studied; row order is not kept.

Column: bjc201267x1.doc-0-Supplementary_table_1_Description_of_identified_proteins_2
Caption: Click here for additional data file
Genes (64): VIM, RAB2A, TUBB2B, PTGES3, SUCLG2, EEF1G, HNRNPH3, HNRNPF, KRT7, DNPH1, SERPINF1, PRDX6, MSN, SERPINB4, WDR1, NME1, RNF8, PPA1, PDIA6, TXNL1, YWHAE, PGAM1, KRT19, PPP2R1A, RAB1A, TPTE2, TUBB, ACTB, GNAI2, PPP1CB, ZNF510, SERPINB5, LAP3, HNRNPC, PDIA5, TBCB, HDGF, SERPINB1, GNB2, DDAH2, HPX, CLIC1, PPP1R7, TPM2, PSMC3, HSPA1A, PRDX2, NDUFS8, LMNB2, ATP5F1B, DCPS, SRSF1, PDILT, OGN, SFN, SRSF7, ERP44, ARHGAP1, HSP90AB1, TUBA1B, HSP90AA1, TUBA4A, VDAC2, HNRNPK

Column: bjc201267x1.doc-0-Supplementary_table_1_Description_of_identified_proteins_3; bjc201267x1.doc-0-Supplementary_table_1_Description_of_identified_proteins_4
Caption: Click here for additional data file
Genes (92): EMD, ACTB, SERPINB4, PPA1, VIM, DNPH1, EIF4A1, ANXA4, RAB2A, NDUFS8, SUCLG2, SERPINF1, CAPS, PDIA6, EEF1D, SRSF7, PDILT, EEF1G, CLIC4, CSNK2A2, ANXA1, LAP3, PGAM1, SFN, PDIA5, ASRGL1, TBCB, GNAI2, ATP5F1B, KRT7, TPTE2, PRDX6, RAB1A, CALR, ACP1, COMT, XRCC6, PPP1R7, ARHGAP1, TUBB2B, HDGF, ERP44, HSPA1A, SERPINB5, ACTG1, OGN, AIDA, TXNL1, HSP90AA1, NME1, TPM2, GGCT, PPP1CB, ENO1, KRT19, SERPINA1, TUBA1B, SRSF1, APOA1, ANXA5, LMNB2, HNRNPF, CLIC1, TUBA4A, HNRNPC, PPP2R1A, PTGES3, ALB, DCPS, PSMC3, WDR1, GNB2, GPD2, RNF8, VDAC2, HPX, PRDX2, CSTF1, TUBB, FGB, PPIA, YWHAE, EEF1A1, ZNF510, CCT8, HNRNPH3, ADK, MSN, HNRNPK, DDAH2, HSP90AB1, SERPINB1

Column: bjc201267x2.doc-0-proteins_over-expressed_in_EEC_stage_I_FIGO_1998_1
Caption: Click here for additional data file
Genes (28): NDUFS8, PPIA, PPA1, EEF1A1, CLIC1, YWHAE, APOA1, COMT, EMD, EIF4A1, DCPS, TUBB2B, TPTE2, PTGES3, VIM, AIDA, GGCT, VDAC2, EEF1G, LAP3, PGLS, ANXA1, DNPH1, RNF8, HNRNPH3, HSP90AA1, OGN, GPD2
